Paper: PMC11513127
Source: Rummagene, which extracts columns of genes from supplementary tables. Genes are given as human symbols even where the study used another organism, and not in the table's order.

Column: 41467_2024_53495_MOESM3_ESM.xlsx-Supplementary_Data_2-Unnamed_4
Genes (248): ACAP1 ACVR1C ADAM17 ADCY5 ADRB1 AEBP1 AKAP13 AKT2 AMPD3 AMZ1 ANK1 ANKRD1 ANKS1A ANO1 APOLD1 ARMC2 ASPSCR1 ATAD5 CABLES1 CAMKK2 CAPRIN2 CCDC30 CCND1 CCND2 CDK6 CDKAL1 CEBPA CENPW CHST6 CHSY1 CLDN7 CNNM2 COL27A1 COMMD7 CREB3L1 CRIM1 CRPPA CRYAB CSK CUL3 CUX1 CYP3A7 DCST2 DNAJC5 DNMT1 DRAM1 DTL DUSP1 EBF1 EDEM2 EFNA3 ELP1 ENPP2 EPAS1 EPB41L3 ESR1 FAM13A FAM178B FANCE FCGR2A FCGR3B FES FEZ2 FGD5 FGF19 FHOD1 FKBP5 FUT2 G6PC2 GABBR1 GAPT GATA2 GCLC GCM1 GDF5 GLIS3 GOSR1 GPR139 GPR19 GPR20 GPRC6A GPSM1 GRB10 HECW1 HHIP HKDC1 HMGA1 HMGA2 HNF1A HTRA1 ID4 IGF1 IGF1R IGF2 IGF2BP3 IGFBP3 IGFBP5 IL6 INO80 INSR IQGAP1 ITPR2 JAG1 JARID2 KBTBD8 KCNAB1 KCNJ16 KCNJ2 KCNK7 KCNN3 KCNQ1 KCTD3 KDR KHDC4 KL KLF5 KLHL21 KLHL24 KLHL29 KLHL38 KREMEN1 L3MBTL3 LCORL LHFPL2 LIMS1 LMO1 LSM3 MAFF MAP1S MAPK14 MCPH1 ME1 MLN MLXIPL MSI2 MTHFR MTNR1B MVK MYADML2 NFILZ NKX6-3 NLRP11 NLRP13 NMBR NOC3L NOS3 NR3C1 NRIP1 NT5C2 NUCKS1 ONECUT1 OR4B1 OR5B3 OTUB1 PABPC4L PAPPA PAPPA2 PCDH10 PDE10A PDE4B PDX1 PEPD PHACTR4 PHF19 PIK3R1 PIM1 PIM3 PLAG1 PLCE1 PLCG1 PLEKHA1 PML PPARD PROX1 PTCH1 PTH1R PTPDC1 PTPN11 PTPN14 RABGAP1 RAI1 RB1 RBL2 RIMS2 RMND1 RNF139 RNLS ROR2 RORA RPS9 RREB1 SCEL SEMA3D SH2B3 SHB SIPA1L2 SIRAL2 SKP2 SLC25A37 SLC35D1 SLC38A1 SLC38A4 SLC45A4 SLC6A2 SMAD3 SMPD3 SND1 SNU13 SOCS5 SOS2 SPRED1 STAT1 STC2 SULT1A1 TBC1D12 TBX15 TCF7L2 TENT4B TENT5C TET2 TGFBR3 THADA TNFSF12 TNS3 TP53 TRAPPC9 TSPAN14 TULP4 UHRF1 UMODL1 VEPH1 VTA1 WDR72 WNT3A WNT4 WSB1 WT1 XPO1 XRN1 YAP1 YKT6 ZBTB38 ZFHX4 ZFPM2 ZKSCAN1 ZNF219 ZNF512B ZNF628

Column: 41467_2024_53495_MOESM3_ESM.xlsx-Supplementary_Data_3-Unnamed_3
Genes (5): FGF21 FLT1 PSMD2 SLC36A4 ZNF385D

Column: 41467_2024_53495_MOESM3_ESM.xlsx-Supplementary_Data_5-Unnamed_4
Genes (269): ACAP1 ACVR1C ADAM17 ADCY5 ADGRG6 ADRB1 AEBP1 AKAP13 AKT2 AMPD3 AMZ1 ANK1 ANKS1A ANO1 APOLD1 ARMC2 ASPSCR1 ATAD5 C22orf31 CABLES1 CAMKK2 CAPRIN2 CCDC30 CCND1 CCND2 CDK6 CDKAL1 CEBPA CEBPB CENPW CHST6 CHSY1 CLDN7 CNNM2 COL27A1 COMMD7 CREB3L1 CRIM1 CRPPA CRYAB CSK CUL3 CUX1 CUX2 CYP3A7 DCST2 DNAJC5 DNMT1 DRAM1 DUSP1 EBF1 EDEM2 EFNA3 EIF2B5 ELP1 ENPP2 ENTPD5 EPAS1 EPB41L3 ERBB3 ESR1 FAM13A FAM178B FANCE FCGR2A FCGR2B FDFT1 FES FEZ2 FGD5 FGF19 FHOD1 FKBP5 FOXP1 FUT2 GABBR1 GAPT GATA2 GCLC GCM1 GDF5 GOSR1 GPR139 GPR19 GPR20 GPRC6A GPSM1 GRB10 GUCY1A1 HECW1 HHIP HIVEP2 HKDC1 HMGA1 HMGA2 HNF1A HTRA1 ID4 IGF1 IGF1R IGF2 IGF2BP3 IGFBP3 IGFBP5 IL6 INO80 INSR IQGAP1 ITGB6 ITPR2 JAG1 JARID2 KBTBD8 KCNAB1 KCNJ16 KCNJ2 KCNK2 KCNK7 KCNN3 KCNQ1 KDR KHDC4 KL KLF5 KLHL21 KLHL24 KLHL29 KLHL38 L3MBTL3 LCORL LHFPL2 LMO1 LOC124903162 LOC124905135 LRP5 LSM3 MAFF MAP1S MAPK14 MBNL2 MCPH1 ME1 MERTK MLN MLXIPL MSI2 MTHFR MTMR3 MTMR7 MTNR1B MVK NFILZ NLRP11 NLRP13 NMBR NOC3L NOS3 NR3C1 NRIP1 NSD1 NT5C2 NTAN1 NUCKS1 ONECUT1 OR4B1 OR5B3 OTUB1 PABPC4L PAPPA PAPPA2 PCDH10 PDE10A PDE4B PDE5A PDX1 PHACTR4 PHF19 PHF21A PIK3R1 PIM1 PIM3 PIP4K2B PLAG1 PLCE1 PLCG1 PLEKHA1 PML PPARD PRLR PTCH1 PTH1R PTPDC1 PTPN11 PTPN14 RABGAP1 RAC1 RAI1 RB1 RBL2 RIMS2 RMND1 RNLS ROR2 RORA RPS9 RREB1 SBF1 SCEL SEMA3D SH2B3 SHB SIRAL2 SKP2 SLC25A37 SLC2A1 SLC35D1 SLC38A1 SLC38A4 SLC45A4 SLC6A2 SLC7A1 SLC9D1 SLFNL1 SMAD3 SMPD3 SND1 SNU13 SOCS5 SOS2 STAT1 STC2 TASOR TBC1D12 TBX15 TCF7L2 TENT4B TENT5C TET2 TGFBR3 THADA TNFSF12 TNS3 TP53 TRAPPC9 TSPAN14 TULP4 UHRF1 UMODL1 USH2A VEPH1 WDR72 WNT3A WNT4 WSB1 WT1 XPO1 XRN1 YAP1 YKT6 ZBTB38 ZFHX4 ZFPM2 ZKSCAN1 ZNF219 ZNF366 ZNF385D ZNF469 ZNF512B ZNF628

Column: 41467_2024_53495_MOESM3_ESM.xlsx-Supplementary_Data_6-Unnamed_2
Genes (7): DTL G6PC2 GLIS3 LIMS1 PROX1 SPRED1 SULT1A1

Column: 41467_2024_53495_MOESM3_ESM.xlsx-Supplementary_Data_8-Unnamed_2
Genes (57): CAMKK2 CEBPB CHST6 CHSY1 CREB3L1 CRYAB CUL3 CUX1 DNMT1 DRAM1 ENTPD5 EPB41L3 ERBB3 FAM13A FDFT1 FHOD1 FOXP1 GATA2 GUCY1A1 KBTBD8 KCNK7 KDR KLHL21 KLHL38 LHFPL2 LRP5 MAP1S MBNL2 MERTK MTMR3 MTMR7 MVK NR3C1 NSD1 NTAN1 NUCKS1 ONECUT1 OR5B3 PDE5A PHF21A PIP4K2B PRLR RAC1 RBL2 ROR2 SEMA3D SLC7A1 SLC9D1 SLFNL1 STC2 TASOR TGFBR3 WNT3A WNT4 XPO1 ZFPM2 ZNF219
